Source: Rummagene, which extracts columns of genes from supplementary tables. Genes are given as human symbols even where the study used another organism, and not in the table's order.

Genes (27): ADAMTSL1 CBX1 COX17 CTNNA1 CYTH2 DDX39A FASLG FHL5 GIMAP5 GPX4 HSPA4 MED28 MRPL33 NDUFA11 NR4A3 ORC3 PRKACA RAB3GAP2 SUCLG1 TGFBR1 TMEFF2 TNFRSF1B TNR TSPAN31 UBA52 UBE2K ZNF516
Column: pnas.2322203121.sd15.xlsx-Sheet1-Unnamed_435

Genes (28): ADAMTSL2 ALAD CADM1 CDC26 DNAJC8 EIF3H EIF5B FGF1 FLRT2 MAP2K2 NDUFB4 NRG1 PRKACB PRORP PRPF19 PSMB3 PSME2 RAD54B RASL11B ST6GALNAC2 STK32B TCEAL8 TGFBR2 TMEM33 TP73 TREM1 TRIM24 UBALD2
Column: pnas.2322203121.sd15.xlsx-Sheet1-Unnamed_436

Genes (27): ADAMTSL3 ANXA4 ARHGAP8 CAMK2N1 DNAJA1 DPM1 FAM131B FGF10 H1-0 LSM4 MDH2 NDUFA11 NRG2 NUDC PDRG1 PLAC8L1 POLR2I POLR2J PRKACG ROMO1 SLC2A1 SSU72 ST6GALNAC2 THBD TRH TRPM4 U2AF1
Column: pnas.2322203121.sd15.xlsx-Sheet1-Unnamed_437

Genes (27): ADAMTSL4 AK8 ARF1 ATF5 ATP5MC3 BAMBI BATF3 CFAP20 DPM2 FGF11 HADHA LITAF MIEN1 MRPL43 NBPF14 NDUFA6 NEDD8 OAF PGLS PRKAR1A RBX1 SNW1 TIMP1 TMEM59L TMEM63A TRPC5 TSC2
Column: pnas.2322203121.sd15.xlsx-Sheet1-Unnamed_438

Genes (26): ADAMTSL5 ANAPC11 ARIH1 CENPA CKS2 COX14 FGF12 H2AJ HIF1A HSP90AB1 NDUFB3 NIPBL NT5C1A PRKAR1B RBBP4 RPS28 SAP30 SART3 SNRPD2 TIMM8B TIMP3 TRIM36 TRPC6 TUBB3 VAX2 VMP1
Column: pnas.2322203121.sd15.xlsx-Sheet1-Unnamed_439

Genes (25): ABTB2 AGT CHCHD1 CKB CKS2 ELMOD1 FGF13 G3BP1 GGH GSTP1 KNTC1 MANF MICU1 MRPL23 NAP1L1 NTN1 POC1A PRKAR2A RAB11A REXO2 RSL1D1 TLN1 TUBA4A TYMP UBA2
Column: pnas.2322203121.sd15.xlsx-Sheet1-Unnamed_440

Genes (28): ALKBH1 AMBP CHP1 CIB1 CSE1L CYC1 DCTN2 DGAT2 DTYMK FGF14 HHAT INTS7 ITM2C MRPL51 NTNG2 PARM1 PNP POLR2L PRKAR2B SELENOM SUMO1 TCAF1 TIMM10 TM4SF4 UCN UFM1 UNC5A USP49
Column: pnas.2322203121.sd15.xlsx-Sheet1-Unnamed_441

Genes (25): ADAP2 ASTL CCNB2 CHRDL2 CLIC4 CNOT10 FGF16 GALNTL5 HSPA9 LAPTM4A MOCS2 NDUFC2 NSFL1C NTRK1 PCLAF PDCL3 PDLIM7 PRKCA RABGGTB RBMXL1 SDHB SFR1 TMEFF2 UCP1 UNC5B
Column: pnas.2322203121.sd15.xlsx-Sheet1-Unnamed_442

Genes (27): ABHD14B ANP32A APEX1 ARHGEF7 BCLAF1 BMP1 COMMD3 EIF4E EIF5 EZR FGF17 GAR1 IMP3 LAMTOR4 MESP1 NDUFAF8 NDUFV3 NTRK2 OLFML2B PRKCB PSMA7 TNC TSLIG3A UNC5C VDR YWHAE ZNF521
Column: pnas.2322203121.sd15.xlsx-Sheet1-Unnamed_443

Genes (24): ADH5 ATG13 BARX1 FAM162A FGF18 GRWD1 HSPA9 IMMT KBTBD2 MDH1 MDM2 MRPL24 NDUFB10 NPAS4 PRDX1 PRKCD PRMT5 PSMD6 SIVA1 SQSTM1 TNFAIP8 TOR1A UNC5D VIPR2
Column: pnas.2322203121.sd15.xlsx-Sheet1-Unnamed_444

Genes (25): ACAA2 ACTR10 CD109 CHMP2A CYP26B1 DHX38 EGFL6 ID1 IDH3A KANK2 MED28 MIEN1 OCA2 PNISR POLR2E PRKCE RNF10 SGPL1 TMEM234 TOMM40 TPM1 USP33 VDAC2 WDR77 WNT1
Column: pnas.2322203121.sd15.xlsx-Sheet1-Unnamed_445

Genes (26): CDC16 CELA1 CRIPT DLGAP5 FGF2 KCNK13 LAMP2 LAP3 LSM8 METAP2 NDUFS5 NKX2-8 NUDT13 OLFML2B POR PRDX6 PRKCG SLC25A39 SOD1 SYPL1 TBC1D10B TMEM59 TRA2A TREML1 VANGL2 WNT2
Column: pnas.2322203121.sd15.xlsx-Sheet1-Unnamed_446

Genes (28): CELA2A CTSA DLAT EIF3E EMG1 FBXO3 FGF20 GOT2 HSD17B10 KCNK12 LPCAT3 MLEC NDUFB9 OLIG2 PDCD6 PDHA2 PLEKHG3 POLR2L POLR2M PRKCH RHEB SFI1 SNX3 TRIM72 TSKU VASP WNT3 ZPR1
Column: pnas.2322203121.sd15.xlsx-Sheet1-Unnamed_447

Genes (27): AIMP1 BARHL1 CYP51A1 DAP DDT FGF21 GGA1 HSD17B12 HSPA5 IL1RAPL2 ITM2C MRPL35 NGF ONECUT1 OST4 PRKCQ PSMD13 RAB8A ROMO1 RPS27A SLC5A6 TRPC3 TSC22D2 UBE2R2 VAV1 WNT6 WSB1
Column: pnas.2322203121.sd15.xlsx-Sheet1-Unnamed_448

Genes (24): ARHGAP11A CD151 CELA3B COXFA4L2 DNAJA2 EIF6 FGF20 FGF22 HERC1 HSPB8 IMMT KIFBP NDUFV1 ONECUT2 POLR2G PROC PSMA1 RNH1 RPL24 SIVA1 TIMM8B TRPC6 VAV3 WNT7A
Column: pnas.2322203121.sd15.xlsx-Sheet1-Unnamed_449

Genes (27): AK1 ATP5F1E CA10 CKAP2 CPN2 CTSL DDX3X ELOVL6 FGF23 LCMT2 LHX6 MAP2K2 MBD4 OPRD1 OSBPL2 POLR2M PROCR PSMG1 SF3B5 STRAP SUCLA2 TRPC4AP TRPC7 UBE2L3 VAX1 WNT10B ZNRD2
Column: pnas.2322203121.sd15.xlsx-Sheet1-Unnamed_450

Genes (25): ARL4A CEMIP CNNM1 CST11 DTYMK EIF3E FERMT1 FGF3 H2AC11 HAX1 KIF26A MAGOH METTL9 MGARP MRPL51 NDUFB6 NDUFB7 POLR2F PROS1 SET TRMT2A TSPAN32 VCAM1 WNT11 ZEB2
Column: pnas.2322203121.sd15.xlsx-Sheet1-Unnamed_451

Genes (25): APEX2 BZW1 CBX8 CD151 COMMD6 CST3 EMG1 EPM2AIP1 FGF4 H2BC11 HNRNPU KCNV1 MANF NDUFA1 OSR1 PROZ PSMD14 SF3B5 SPG21 TIMM9 TNK2 TOMM7 TXK VEGFA WT1
Column: pnas.2322203121.sd15.xlsx-Sheet1-Unnamed_452

Genes (26): CAPN1 EBNA1BP2 ENKUR FGF5 FOXD3 GORASP2 GRPEL1 MCRIP1 MDH2 NDUFS6 OTOP1 PDIA3 PIGQ PLOD3 PRTN3 RNF4 RPL8 SNRPC SUPT7L SYNCRIP TIMM8B TTYH1 TYRO3 UBE2S VEGFB ZIC1
Column: pnas.2322203121.sd15.xlsx-Sheet1-Unnamed_453

Genes (25): ANP32B CH25H CHCHD2 COA3 CS CST6 DDX39A DEXI DNAJC9 FGF6 FOXB1 GJA9 HBP1 LAGE3 MTCH2 NCAPD2 NDUFS1 OTOP2 PFDN4 PRDX3 PTK7 SEC61G VANGL2 VEGFC ZNF711
Column: pnas.2322203121.sd15.xlsx-Sheet1-Unnamed_454

Genes (25): BAZ1B CLTRN CST7 DKK2 DNAJC2 DNPEP ELP2 FGF7 GTF2F2 JOSD1 MRPL34 MRPL40 MRPS18B OTOP3 PMM1 POLR2H PSMD4 PTPN11 TCTA TRIM28 TUBA4A UBE2E3 VAV1 WNT3 ZBTB16
Column: pnas.2322203121.sd15.xlsx-Sheet1-Unnamed_455

Genes (24): ANAPC11 ANKRD1 ATAD2 ATP5MC3 CELA1 CST8 DSCAML1 FGF8 LAMTOR2 NDUFAB1 NFS1 NOP58 NUP93 OTP PCDH17 PTPN12 RALY SCAMP2 SLC30A2 USP3 VAV2 VCF1 WBP11 WNT3A
Column: pnas.2322203121.sd15.xlsx-Sheet1-Unnamed_456

Genes (24): ASH2L ATAD2 ATP6V1F BHLHE22 CST9 ELAPOR1 FGF9 FOXP1 GRB10 MAT2B MCFD2 MED12 NDUFC2 OTX1 PFDN6 POLR1D PTPN6 SLC30A3 SRP19 SSR1 TBCB TFRC VAV3 WNT5A
Column: pnas.2322203121.sd15.xlsx-Sheet1-Unnamed_457

Genes (25): ARHGAP20 CHCHD1 CSTA EIF3I EIF4E FGFBP1 LATS1 MRPL15 NAALAD2 NABP1 NDUFS8 NEMP1 OTX2 PRELID3B RAB27A RPL7A RPS6KA6 SF1 SLC30A4 SURF4 TJP3 UBE2T UQCR10 VCL XCL1
Column: pnas.2322203121.sd15.xlsx-Sheet1-Unnamed_458

Genes (25): ACOT8 AGO2 ATP5MK CEP112 CNOT9 COX6B1 COX7C CSTB DDIT4 DNPEP EIF4E2 FGFBP3 LRCH2 MCM7 MRPL58 NAP1L1 NDUFA1 NPHS2 OXCT2 PCSK1N RAB5A RAD23B RBM3 VKORC1 XCL2
Column: pnas.2322203121.sd15.xlsx-Sheet1-Unnamed_459

Genes (26): ABCF2 AIFM1 BTG2 CNIH4 CSNK2B CSTL1 DDX1 DNAJC2 LAMTOR4 MAD2L2 MYL12B NONO PAPPA PES1 PSMD14 RAC1 SFR1 SLC39A1 SLCO4A1 SPATA16 SPC24 TXN2 VEGFD VPS45 XCR1 ZFYVE28
Column: pnas.2322203121.sd15.xlsx-Sheet1-Unnamed_460

Genes (25): ANP32B BRINP2 CTSA DNAJA1 EGLN2 FKBP2 FLT3LG H2AP LOXL1 LSM3 MRPL21 MRPL52 NDUFA8 NIPAL1 PAPOLA PAX1 PAX8 PSMD11 RAC2 RRP9 SAP30BP SNUPN TSG101 VWF ZNF280A
Column: pnas.2322203121.sd15.xlsx-Sheet1-Unnamed_461

Genes (22): ATG12 BRD7 CACYBP COPS6 CTSB CXCL16 FBLN5 FRZB GPC6 KCNAB1 NOP16 PAX2 PEBP1 PSMB6 RABGGTB RAD51B SMDT1 STXBP6 TNRC6A UBXN1 WAS ZNF280B
Column: pnas.2322203121.sd15.xlsx-Sheet1-Unnamed_462

Genes (25): ACTN4 ACTR1B AURKAIP1 CCT3 CLPTM1 CLPTM1L CTSC DMRT3 EXO1 FST MRPL51 NDUFS3 PAX3 POLR2I PROCA1 PRPF19 RAD51C SDC4 SNRNP70 SRSF5 ST8SIA4 TMOD2 UHRF1 WNT10B ZNF280C
Column: pnas.2322203121.sd15.xlsx-Sheet1-Unnamed_463

Genes (24): ACTR1A ARPP19 CNIH1 COX7A2L CTSD DBNL EIF3E FCF1 FSTL1 HINT2 KCNMB4 MRPS22 NR4A3 PAX6 PCNA POLR3K PSMA3 RAF1 TRA2A TRHDE VCPKMT WNT3A YPEL1 ZNF280D
Column: pnas.2322203121.sd15.xlsx-Sheet1-Unnamed_464

Genes (24): ADAM12 AKR1B10 AP4M1 ATP5MG CTSE FSTL3 GPSM2 LAP3 LLPH LRRC59 MAT2B MRPS14 NDUFC1 PAX7 PRDM12 PSMA5 RANGAP1 RPP30 SLC25A1 SUGP2 TBX21 TEX36 WNT5A ZNF580
Column: pnas.2322203121.sd15.xlsx-Sheet1-Unnamed_465

Genes (25): ALX1 ARPC4 ATP6V0B ATXN10 BRI3 CEBPZ CTSF DYRK3 GDF1 HPSE2 MT-ND3 MYL12A NDUFB7 NKIRAS1 PAX8 RAP2B RAX RNF167 RPF2 RPP21 SNRPB2 TMEM238 UBQLN2 VAPA WNT5B
Column: pnas.2322203121.sd15.xlsx-Sheet1-Unnamed_466

Genes (25): AEBP1 ALX4 BIRC5 CENPA CHST4 CMC2 CTSG DONSON DPF3 GDF10 H2AJ LAMTOR2 NDUFB5 PARK7 PAX9 PSMB7 RBBP7 RCOR1 RNF126 RPS6KA5 SDCBP SEM1 STRAP VSX1 WNT7A
Column: pnas.2322203121.sd15.xlsx-Sheet1-Unnamed_467

Genes (22): CCT5 CTSH CYTH2 GDF11 GTF2H5 LAMTOR5 PCDH17 PROK2 PSMA4 PSMG2 RABEPK RBM7 RHOA RPA3 RPLP2 RPN1 SOD1 ST8SIA2 TIMM10B TNPO2 WRAP73 YWHAZ
Column: pnas.2322203121.sd15.xlsx-Sheet1-Unnamed_468

Genes (25): ACTR10 AZIN1 COPS6 CTSK DDX39A DGCR6 DUOX2 GDF15 HP1BP3 KLF3 MAGOH MCM6 MRFAP1 MRPS18B PCDH8 PDHB PDIA3 PKNOX2 PPP1R15A RHOB STRAP TUBB4B UBA52 WDR46 ZFPM1
Column: pnas.2322203121.sd15.xlsx-Sheet1-Unnamed_469

Genes (24): ABHD6 ATF5 BOLA2 CTSO DNAJB14 EOMES GDF2 IMPDH2 MCTS1 MED31 MRPL30 MRPL51 NDUFA3 NDUFB11 NEUROG2 NEUROG3 PDE4DIP PPID PSMD14 RAB1A RHOC SRSF11 UBA2 ZFPM2
Column: pnas.2322203121.sd15.xlsx-Sheet1-Unnamed_470

Genes (24): ARPC5L ATAD2 COPS2 COQ6 COXFA4 CTSS GART GDF3 HDGF KCNK4 MT-CO1 OXCT2 PDGFRA PIP5K1B POLR2E PPID PSMD1 RBSN RHOG RPS21 SARNP SPRY1 SSR1 UBE2N
Column: pnas.2322203121.sd15.xlsx-Sheet1-Unnamed_471

Genes (22): ADSS2 CARMIL2 CDH23 COX20 CTSL DNAJB13 EBNA1BP2 FRMPD4 GDF5 IRX4 KATNB1 MRPL15 MRPL30 POLR2C RTCA SARNP SERTAD1 SOX14 SUCLG2 TRIP13 VDAC3 ZNF593
Column: pnas.2322203121.sd15.xlsx-Sheet1-Unnamed_472

Genes (23): CIAO2B CLSTN2 CLTA CTSW DHH EEF2K GARIN1A GDF6 GMNN GTF3C5 HNRNPA1 IRS4 MCM7 NDUFV2 PDZD2 PFDN2 POMP POP5 RBBP4 RPS6KB1 SSR3 TRIM22 UBE2T
Column: pnas.2322203121.sd15.xlsx-Sheet1-Unnamed_473

Genes (22): ATXN10 BOLA3 CCNH CETN3 CTSZ ENO1 EPB41L4A FUCA2 GAS7 GDF7 GLO1 GTF3C4 HMG20A KMT5B MED21 PENK PIGQ RTN4RL1 SERF2 SPOCK3 UQCRH ZMYND10
Column: pnas.2322203121.sd15.xlsx-Sheet1-Unnamed_474

Genes (23): BARX2 CAPG CHMP2B CISD1 CITED2 DDX39A EDF1 EFTUD2 EGLN1 GDF9 GPS2 LHX5 MRPS2 NEDD8 PDCL3 PGM5 PSMD12 PSMD3 RPL13A RTN4RL2 SCG3 TBX22 TMEM50B
Column: pnas.2322203121.sd15.xlsx-Sheet1-Unnamed_475

Genes (22): CCDC91 CEPT1 EGLN2 EMC6 GDNF HDGF HMOX1 HSPD1 INSIG2 LEPROT MRPL13 PGR PHB2 PIR PPAN PPT2 ROBO3 RXRA TMEM258 TXNDC17 USP25 VAPA
Column: pnas.2322203121.sd15.xlsx-Sheet1-Unnamed_476

Genes (22): ABRACL ALKBH7 CCT6A CIAO1 EFR3A EGLN3 HBEGF JPT1 LGR5 MID1IP1 MRPL4 MRPL52 PFDN2 PFDN4 PHOX2A PSMC6 S100A8 SAMM50 SEC11A SOX17 UQCR10 YAP1
Column: pnas.2322203121.sd15.xlsx-Sheet1-Unnamed_477

Genes (23): AKR7A2 CALR CHST8 COPS5 DDX1 ELANE ETFA FIP1L1 HCFC1 HSD17B11 MAP2K2 MFF MPC1 PHOX2B RECQL5 RPF1 SAA1 SELENOV ST13 TIMM23 TRA2A UQCRQ WNT16
Column: pnas.2322203121.sd15.xlsx-Sheet1-Unnamed_478

Genes (23): ARL1 ARL2 EIF4A3 ERP44 F10 HCFC2 HHIP HPCAL4 NDUFA9 NDUFV3 NME7 PEX16 PIP5K1B PSMA4 RBM14 RGS20 RHEB RPL27 SAMM50 SCARB1 TUBD1 WDR1 ZFAND3
Column: pnas.2322203121.sd15.xlsx-Sheet1-Unnamed_479

Genes (23): AK3 COPS6 COX4I1 CSMD1 CWC15 ECI1 F12 HGF HMGN4 MED17 NDUFB3 NUDC NUSAP1 PAICS PDE8B PIR POLR1D PRKAR1A SAP18 SCN3A SMDT1 TPPP3 UFM1
Column: pnas.2322203121.sd15.xlsx-Sheet1-Unnamed_480

Genes (24): CLPP COPS7A CYC1 DUOX1 ECHDC2 EXOSC5 F13A1 FAM162A GABARAPL2 GSTO1 HGFAC ISL2 MDH2 NDUFS3 NONO PHB1 PITX1 PRR16 SCNN1B SEMA4F SF3B4 TXNDC9 UNC5C ZFAND6
Column: pnas.2322203121.sd15.xlsx-Sheet1-Unnamed_481

Genes (22): CENPX CHRD COX7C F13B GGNBP2 GORASP1 GPR88 HHIP HNRNPU IRX3 LY86 MRPL22 PABPC4 PITX2 PSMD12 RER1 RPL13A SCRIB SEMA3C TMCO5A WDR83OS ZBTB7A
Column: pnas.2322203121.sd15.xlsx-Sheet1-Unnamed_482

Genes (20): ATF4 BHLHE41 BOK CFAP20 DDX17 EIF4E2 F2 GARIN2 M6PR MLF2 MRPS14 NOL4 PITX3 PRKCSH PSMB7 RTN3 SCUBE1 TXNDC12 VCP ZBTB7A
Column: pnas.2322203121.sd15.xlsx-Sheet1-Unnamed_483

Genes (24): AHNAK AP2M1 APBB1IP COMMD4 F7 FCF1 FGFR1OP2 FKBP4 FZR1 IFNB1 KLHL5 MED20 MED21 MRPL33 NEBL PKNOX2 PMPCB PRELID1 RNF128 SDC1 SLIRP TIMM10B TRADD UBC
Column: pnas.2322203121.sd15.xlsx-Sheet1-Unnamed_484

Genes (23): AAAS ANP32B APH1A CWC15 DLL4 EIF4A1 EIF6 ETF1 F9 GNL3 HRK IFNE ITGB1BP1 LARP7 LONRF3 NANS ORMDL2 PKP1 PMPCB SDC2 TIMM17A TOMM7 UBA52
Column: pnas.2322203121.sd15.xlsx-Sheet1-Unnamed_485

Genes (20): ASNS CCT7 EBNA1BP2 EIF4E2 ELOC FAM20A FMN1 FXR2 GTSE1 HES2 IFNG NDUFA11 PLEC PPIH PTGES3 RAB14 RDH11 SDC4 SEC61A1 TNFRSF11A
Column: pnas.2322203121.sd15.xlsx-Sheet1-Unnamed_486

Genes (21): AK2 COX14 COX7A2L DTL FAM20B FEV GALR2 HSD17B12 HSPA4 IFNK PLEKHB2 PLXNA2 RALA RWDD1 SCD5 SELENON SELENOP SORBS1 SPTLC2 SRM TIMM13
Column: pnas.2322203121.sd15.xlsx-Sheet1-Unnamed_487

Genes (24): AHSA1 ATP6V0E1 CEP295NL COX14 DTYMK EEF1E1 FAM20C IGF1 ING4 MAK16 MAT2A MCM6 NDUFA3 NRP1 PMP22 PRPSAP1 SEMA6D SERPINA1 SLC25A11 SRP19 SSR4 TET2 TMA7 TMEM138
Column: pnas.2322203121.sd15.xlsx-Sheet1-Unnamed_488

Genes (22): AP2M1 ARHGEF7 CANX DCHS2 EIF3L GGN HABP2 IGF2 JPT1 LRRC59 MRPL18 NDUFAF4 NET1 NOL7 NUCB1 PIGZ PODN POLR1C PSMA3 SERPINA10 SPTSSA USP16
Column: pnas.2322203121.sd15.xlsx-Sheet1-Unnamed_489

Genes (23): BCAP31 CCNA1 G3BP1 GUK1 HPSE IHH JUNB NDUFS2 NUSAP1 POLE POLR3G PSMC2 PSMD3 SERPINA5 SF3A2 SIDT1 SPACA1 TECR TMBIM6 TRAP1 TVP23B WNT10A ZC3HC1
Column: pnas.2322203121.sd15.xlsx-Sheet1-Unnamed_490

Genes (22): ANKRD36 APBA3 CACNA1G CRIM1 DDX24 DHCR24 EIF3K ELOC ESX1 FAM3C GRPEL1 HPSE2 IL10 LMAN2 MRPL42 PDCD6IP POU3F1 SERPINB2 TRIM16 UBXN1 VTA1 YWHAQ
Column: pnas.2322203121.sd15.xlsx-Sheet1-Unnamed_491

Genes (23): CASZ1 CCT3 HIGD2A HSD17B12 HTRA1 IER2 IL11 LARP7 MACROH2A1 MRPL28 NAA38 PDPN PHB1 PHOX2B PIN4 PIPOX POU3F4 PRDX4 PSMC1 PSMC5 SERPINC1 SMCO2 ZNF436
Column: pnas.2322203121.sd15.xlsx-Sheet1-Unnamed_492

Genes (23): ACOT1 ANXA7 ATP5MC2 CDK5R2 CHD1L COLEC12 DNAJC15 GAS2L1 HTRA3 IL12A IMMT MEX3C MTPN NARS1 NUBP1 PCF11 POU4F1 RAB11A SERPIND1 SUSD4 UBL4A UQCC2 ZNHIT2
Column: pnas.2322203121.sd15.xlsx-Sheet1-Unnamed_493

Genes (21): ARPC5L BUB3 DCTN6 EBP EIF3H FEZF2 GINS2 H6PD HERPUD1 HTRA4 IL12B KAZALD1 LEFTY1 NDUFA10 ODF1 POU4F2 SERPINE2 SLC25A3 TMEM258 TRPA1 UBR5
Column: pnas.2322203121.sd15.xlsx-Sheet1-Unnamed_494

Genes (20): CHCHD3 CIMIP2A CRTAC1 CYB5R2 EMG1 HAP1 HYAL1 IGF2BP3 IL13 MRPL34 MRPL35 NIP7 NR1D1 NR2C2AP POU4F3 RPL26 SAMM50 SERPING1 SLCO5A1 VCP
Column: pnas.2322203121.sd15.xlsx-Sheet1-Unnamed_495

Genes (21): ATXN3 CH25H COMMD3 COMMD4 EIF3B EIF3I EMC6 EMC7 GPR101 HYAL2 IL15 KHDRBS1 MCOLN3 NUP62 PCBP2 PPM1E PSMD4 RAB23 SCARB2 SH2B1 SPAG6
Column: pnas.2322203121.sd15.xlsx-Sheet1-Unnamed_496

Genes (20): CCNA1 CELF2 CERS5 EIF3E FBXL8 HYAL3 IL16 IMMP1L INA KDELR1 MRPL39 PRAC1 PRKAG1 RAN RASSF5 RBM39 SH2B2 TM2D1 TMBIM6 UFM1
Column: pnas.2322203121.sd15.xlsx-Sheet1-Unnamed_497

Genes (19): ADIPOR2 COX14 DDA1 GIMAP5 GNA13 HMGB3 HYAL4 IL17A KIF20B LARP7 MRTO4 NUDT4 PRDM12 RAB11A SARNP SH2B3 SLC6A5 SOX7 UQCRC1
Column: pnas.2322203121.sd15.xlsx-Sheet1-Unnamed_498

Genes (20): CALR CCT6B DGKI ESPN HPRT1 IER2 IL17B ITIH1 MRPL47 MRPS21 NDUFS4 PCF11 PDAP1 PSMG4 RPL22 SHH SLC38A2 STK32B TMED4 UQCRC1
Column: pnas.2322203121.sd15.xlsx-Sheet1-Unnamed_499

Genes (20): AK2 ANKRD27 CAMK2N1 CYTIP GIPC1 IL17C ITIH2 MRPL52 OGA PLAUR PPIA PRKCE PSMC1 REPS2 RPL13A RRAGA SAMD4A SLC11A1 TOMM20 TXNRD1
Column: pnas.2322203121.sd15.xlsx-Sheet1-Unnamed_500

Genes (21): ANLN ATP6V1G1 BATF3 COPS9 FIS1 GRPEL1 IL17D ITIH3 MRPS23 NDUFS4 NFAT5 NOG PRKG1 RAB1A RAB6C RBM25 RNF7 RPS21 SIAH2 SLC1A2 U2AF2
Column: pnas.2322203121.sd15.xlsx-Sheet1-Unnamed_501

Genes (22): CDCA3 CHCHD3 GNB2 HADHB IL17F ITIH4 MLLT11 MRPL14 MRPL57 MSC NOL7 PHB2 PIMREG PROK2 PSMC3 PSME1 PTDSS1 RAI1 SLC1A3 SUFU TRIM36 ZIC4
Column: pnas.2322203121.sd15.xlsx-Sheet1-Unnamed_502

Genes (20): ANKRD20A1 CRLF1 CYB5R2 ELMOD1 FABP5 IL18 ITIH5 LTV1 MAML1 MORF4L2 MRPL34 OSTF1 OTULINL PTF1A RAN RHEB RPL22L1 SEC24A SLC7A11 TMEM242
Column: pnas.2322203121.sd15.xlsx-Sheet1-Unnamed_503

Genes (19): ACTN1 CD63 CDC42 EFEMP2 FUNDC2 GPR50 HHAT IL19 KEAP1 POLE3 PSMA3 PTGDR SAMM50 SMAD3 SNRPG UIMC1 USP53 UTP14A ZMYND15
Column: pnas.2322203121.sd15.xlsx-Sheet1-Unnamed_504

Genes (20): ADAP2 DNAJA2 DPH3 GINS1 IL1A ISCA2 KAZALD1 KCTD9 KLF4 MRPL27 NAXE NDUFA8 NSUN2 PDZD9 PRAC1 PTGER2 RAB11A SOD1 TAF1D WBP11
Column: pnas.2322203121.sd15.xlsx-Sheet1-Unnamed_505

Genes (20): AHI1 AMMECR1 ARID4B DCXR DENR DMAC1 IL1B KNG1 MESP1 NKX6-2 NMU PCNP PTGER3 RPS20 SEC62 SELENOK SOX15 TCEAL1 TM9SF2 UBE2L3
Column: pnas.2322203121.sd15.xlsx-Sheet1-Unnamed_506

Genes (22): ASNSD1 BARX1 BLCAP C1D CDK12 CHMP2B COL25A1 FKBP4 FLNB GOLGA5 IL38 KY MPC2 MRPL14 NFU1 PIGT PTGER4 SCAND1 SLC29A1 SLIT2 SOX2 ZCCHC10
Column: pnas.2322203121.sd15.xlsx-Sheet1-Unnamed_507

Genes (20): CYP51A1 DNAJB1 EIF3D HS3ST2 IL36RN LHX2 LMAN2 LOX MAP2K2 MTCH2 NDE1 NDUFA10 NT5C1A PARD3 PTGFR RSF1 SPARC TCERG1 TM2D3 TRIM36
Column: pnas.2322203121.sd15.xlsx-Sheet1-Unnamed_508

Genes (21): ADRM1 BIVM CYP26B1 DNAJB1 ERH IL36A KIRREL3 LOXL1 MORF4L1 MRPL20 NDUFA11 PHAX PIN1 PTHLH RAB18 RAB33A SPACA4 SPRR3 SUCLG2 THRAP3 VDAC1
Column: pnas.2322203121.sd15.xlsx-Sheet1-Unnamed_509

Genes (21): ACBD6 CBX1 CDT1 DLST DNAL4 FXYD5 IL36B KCNK13 KL LOXL2 MSL3 NOL7 NTNG2 NUP153 PTPRT QRICH1 RPS6 SRC TBCA TRAPPC1 VPS29
Column: pnas.2322203121.sd15.xlsx-Sheet1-Unnamed_510

Genes (19): ATP6AP1 DMTF1 FMC1 HES7 IL36G KCNK12 LAGE3 LAPTM4A LIPG LOXL3 PRKG1 PSMB5 PTPRU RAB4B ROMO1 RPL36AL SERINC3 SRF VARS1
Column: pnas.2322203121.sd15.xlsx-Sheet1-Unnamed_511

Genes (21): ACTL6A ATOX1 BARHL1 HDAC6 IL1RN ILK IMP3 INSM2 ITGB3BP LLPH LOXL4 NCLN NTN1 PDHA1 POLE3 PXMP2 SPDL1 SRSF5 TMED10 TMEM33 TOMM22
Column: pnas.2322203121.sd15.xlsx-Sheet1-Unnamed_512

Genes (19): COXFA4L2 ECEL1 ERRFI1 FAM32A GNL3 IL2 KDELR3 MASP2 MDH2 MGARP MRPL13 MRPL54 PON3 PYY RNF10 SH2D3C SNRPB STXBP1 TIPIN
Column: pnas.2322203121.sd15.xlsx-Sheet1-Unnamed_513

Genes (21): CA10 CALU GDAP1 GLIPR1L1 GLMP GPAT3 GPX4 GRPEL1 HAND2 IFT27 IL20 MEP1A NDUFV1 PGP RAB6C SAE1 SLIRP STXBP3 TMEM132A UBXN1 YWHAZ
Column: pnas.2322203121.sd15.xlsx-Sheet1-Unnamed_514

Genes (20): ABCB6 BZW1 CEMIP COPS4 DCUN1D5 EIF4E GHITM IL22 M6PR MEP1B MPV17L2 ONECUT2 PAK1IP1 RBPMS SHC4 SLC38A2 SULF2 TOMM20 WBP1L ZNF503
Column: pnas.2322203121.sd15.xlsx-Sheet1-Unnamed_515

Genes (17): ATOH8 ATP5MC3 CBX8 CCDC93 DNASE2 IL23A NCAPH2 NEDD8 NOP56 NRG2 PIM2 PSMB7 PTTG1IP RASGRF1 SCAMP3 SEC13 SYK
Column: pnas.2322203121.sd15.xlsx-Sheet1-Unnamed_516

Genes (19): ABHD2 ADD3 ARPC4 CENPX CORO6 CXCL14 FBXL19 IL24 IPO5 MMP10 PDCD10 RASSF5 RFC2 STRAP SYT7 TMEM190 TTYH1 UQCRQ VPS37C
Column: pnas.2322203121.sd15.xlsx-Sheet1-Unnamed_517

Genes (20): ACTR3 CNMD DET1 GABBR2 GJA9 HSBP1L1 IGSF21 IL25 MINDY2 MMP11 MTCH2 PSMD6 PSME3 RAD23A RAX SSNA1 TAF1D TEC TMA7 YIF1A
Column: pnas.2322203121.sd15.xlsx-Sheet1-Unnamed_518

Genes (21): BTF3 CCT2 CLTRN COL27A1 DDOST DIDO1 GPX4 HSPA4 IL34 MAGOH MMP12 MTCH2 NMT2 NUBP2 PAFAH1B3 RBP4 RRN3 SPAG6 TFPI UACA VPS36
Column: pnas.2322203121.sd15.xlsx-Sheet1-Unnamed_519

Genes (19): ARF1 DESI1 DSCAML1 GDA HNRNPUL1 IL4 MMP13 MRPS17 NIBAN2 PSMD2 RAD50 REPS2 SLIRP SMS SNRPF TFPI2 TRIT1 UBE2D3 UBXN1
Column: pnas.2322203121.sd15.xlsx-Sheet1-Unnamed_520

Genes (15): EHD1 ELAPOR1 ELP6 FBL GNA14 HNRNPK IL5 KIF20A KRR1 MMP14 NDUFS8 SDHB TGFB1 TPI1 TSLP
Column: pnas.2322203121.sd15.xlsx-Sheet1-Unnamed_521

Genes (20): ANKHD1 ARHGAP20 CAPNS1 CDC42EP2 COPS4 CUTA ELP3 FEZ1 FRY GSTP1 IL6 MMP15 PWP1 RAE1 RGS10 TGFB2 TUSC3 UQCC2 WDR1 WNT3A
Column: pnas.2322203121.sd15.xlsx-Sheet1-Unnamed_522

Genes (19): BOLA3 CDCA8 EIF4A1 ENY2 IL1RAPL1 IL7 LRCH2 MMP16 NADK NAV2 PDE4DIP PFDN1 PHB1 RGS20 RPLP1 STT3A TGFB3 TPM4 TRAP1
Column: pnas.2322203121.sd15.xlsx-Sheet1-Unnamed_523

Genes (18): ARFRP1 ARPC5 ARRDC5 BCAS2 CUTA EFTUD2 EIF4G2 FRMPD4 HACD3 IL9 MMP17 MRPL14 NDUFB3 NSD3 PKIG RGS9BP TGFBR1 ZFYVE28
Column: pnas.2322203121.sd15.xlsx-Sheet1-Unnamed_524

Genes (19): AKAP9 AQP11 ARMC1 BRINP2 CHMP2B COA3 DDX21 INHA LHX4 MMP19 NUDT5 ORC6 RIPK3 SDC4 SF3B5 SNRPC SPOCK2 TGFBR2 TMEM160
Column: pnas.2322203121.sd15.xlsx-Sheet1-Unnamed_525

Genes (18): CEBPZ CEP55 CLPP DCTN2 DUOXA1 INHBA LONRF3 MMP2 NDUFAF2 NGB PDIA6 SEC22B THBD TIPIN TPP1 U2AF1 WDHD1 ZEB2
Column: pnas.2322203121.sd15.xlsx-Sheet1-Unnamed_526

Genes (20): ACYP1 AP2M1 CENPQ CXCL16 EIF4E ESAM INHBB MMP20 MPST MRPS18A OCIAD1 PCBP3 PLPPR4 RCL1 RNF128 TIMP1 TUFM WDR6 XTBD1 ZNF770
Column: pnas.2322203121.sd15.xlsx-Sheet1-Unnamed_527

Genes (19): ATP5MK COX7C DMRT3 EEF1A1 FZD10 IDH2 INHBC MAGED1 MMP21 PSME3 ROBO3 SLC25A36 SLFN11 SV2B TIMP3 TMEM126A TMEM89 UBALD2 ZSCAN2
Column: pnas.2322203121.sd15.xlsx-Sheet1-Unnamed_528

Genes (16): DDX20 FANCI GAR1 INHBE MAFB MPHOSPH6 NACA PCBP1 PIH1D1 PSMB4 RIMBP3 RPS6KA6 SYT12 TALDO1 TLN1 TMOD3
Column: pnas.2322203121.sd15.xlsx-Sheet1-Unnamed_529

Genes (17): AMMECR1 CALU DLL3 EIF3M LAMP2 MMP24 NEIL3 NOP10 PPP2R3C PRDM12 RASL10A RNF24 RPL23 TM4SF4 TMBIM6 TMEM88 USPL1
Column: pnas.2322203121.sd15.xlsx-Sheet1-Unnamed_530

Genes (18): DUSP12 ELOC ETFB FUCA1 HPSE2 HS3ST4 INSL3 MED10 MMP25 MS4A13 OTOP2 PPP6R3 PSMD14 RSPO1 THYN1 TMEFF2 WDR12 YBX1
Column: pnas.2322203121.sd15.xlsx-Sheet1-Unnamed_531

Genes (18): ABRACL ALX4 CAPRIN1 CGB7 COPE EI24 FAM217A HS3ST3B1 INSL5 MMP27 NASP NDUFB4 RNF31 RTN4RL2 TNC TRIB1 UBE2C VDAC3
Column: pnas.2322203121.sd15.xlsx-Sheet1-Unnamed_532

Genes (16): CGB8 COX6C EHD2 EIF2S1 GPN1 HS3ST2 INSL6 MMP28 NIFK PABPC1 PEPD PLCXD1 PROK2 RYR3 TOR1A UBA1
Column: pnas.2322203121.sd15.xlsx-Sheet1-Unnamed_533

Genes (17): ABHD10 CBX3 EXOSC9 HINT3 HNRNPA2B1 HSBP1 ISM1 LANCL1 MMP3 PKNOX2 RBM23 RIDA SCD5 TIMM9 TMEM126A TPM1 USP3
Column: pnas.2322203121.sd15.xlsx-Sheet1-Unnamed_534

Genes (17): ABCC4 COXFA4 DARS2 DKC1 HCN4 HJURP HSBP1 HSPBP1 MMP7 NEUROG2 NUDT21 OIP5 SAP18 SAR1B SCN4B TREML1 TRIM9
Column: pnas.2322203121.sd15.xlsx-Sheet1-Unnamed_535

Genes (19): CDCA7L CSMD3 DDOST DNAJA2 DNAJC8 HPGD LEFTY1 MMP8 MRPL57 MYBBP1A OXCT2 PPP1R11 PSMC3IP PTPRU RIF1 SCNN1G SNRNP40 TRIM72 ZMPSTE24
Column: pnas.2322203121.sd15.xlsx-Sheet1-Unnamed_536

Genes (19): AAMP CDH23 CISD2 ELL2 ENOSF1 GUK1 IFT43 LEFTY2 LRRFIP1 MMP9 RAB1A RASGRP1 RIC8B RPL18 SCTR SLITRK1 STUB1 TRPC3 TSNAXIP1
Column: pnas.2322203121.sd15.xlsx-Sheet1-Unnamed_537

Genes (17): ABHD4 CIAO2B CLSTN2 DKK1 EIF2S1 EIF4E HMGA1 LEP NGLY1 NOP16 OLIG2 RNPC3 SEMA6D SIGMAR1 SLC35B2 SORCS1 TRPC6
Column: pnas.2322203121.sd15.xlsx-Sheet1-Unnamed_538

Genes (19): CDKN2AIP CWC27 DPPA4 EPB41L4A GRIN3A HNRNPK IRX5 LIF NUP35 OGFOD1 PRPS1 PRR22 PSMA5 PSMD2 SFRP1 SLC4A1AP TRAP1 TRPC7 TSPAN15
Column: pnas.2322203121.sd15.xlsx-Sheet1-Unnamed_539

Genes (17): ANKRD10 CALR DACH2 DLC1 KPNB1 LHX5 LTA NDUFS8 OGFOD2 PET100 PTBP3 SAP18 SFRP5 TMEM33 TMEM60 TPX2 TSPAN32
Column: pnas.2322203121.sd15.xlsx-Sheet1-Unnamed_540

Genes (18): DNAJA2 G2E3 LTB NDRG1 NT5C2 P4HA1 PHB2 RAMP3 RFC5 ROBO3 SGPP2 SLC24A4 SLC25A3 TMA7 TSPO UBE2U UBE2W UBXN1
Column: pnas.2322203121.sd15.xlsx-Sheet1-Unnamed_541

Genes (18): BNIP2 COMMD6 FDPS KDM2A LSG1 LYAR MAD2L1 MAEA MDK P4HA2 PIN4 SHH SLC25A24 SOX17 ST3GAL6 TEX30 TXK USH1G
Column: pnas.2322203121.sd15.xlsx-Sheet1-Unnamed_542

Genes (18): APIP BRIX1 CENPW CHST8 MEGF10 NLRP2 OVOL2 P4HA3 PLXNB2 PPIA PTP4A2 SHOX SPON2 SSRP1 TMEM132E TXN2 WDTC1 ZNF331
Column: pnas.2322203121.sd15.xlsx-Sheet1-Unnamed_543

Genes (19): ALLC ANXA6 AVL9 B4GALNT2 DCAF11 FEM1A HHIP LANCL1 MEGF11 MYG1 P4HTM RNF126 RPS18 SEC61B SHOX2 SPON1 TYRO3 UBA2 ZWINT
Column: pnas.2322203121.sd15.xlsx-Sheet1-Unnamed_544

Genes (17): ATP5MG BRK1 CSMD1 EXPH5 HOXB13 ID3 MEGF6 OSTF1 PAMR1 PAPOLB RXYLT1 SIDT1 SNRNP40 STAP2 STT3B UBE2L3 VANGL2
Column: pnas.2322203121.sd15.xlsx-Sheet1-Unnamed_545

Genes (19): ASF1B ATP5F1B CEP72 CNPY2 DDX18 ECM1 FAM3C ISL2 MEGF8 OSGEP PAPPA PODN POLR2J SEMA4F SIM2 SPART SRP19 TXNDC17 VASH1
Column: pnas.2322203121.sd15.xlsx-Sheet1-Unnamed_546

Genes (18): ATF7IP BHLHE23 CSNK1D HIF1AN HMG20A IRX3 MAB21L2 MEGF9 MTFR1 NUP43 ODC1 PAPPA2 PHF8 PSMC1 RPL32 SIX1 SMC4 VAV1
Column: pnas.2322203121.sd15.xlsx-Sheet1-Unnamed_547

Genes (17): BHLHE41 CACNG3 COPG2 FBLN7 IWS1 MRPL17 MST1 NUDT21 PCSK5 PRR11 RASL10A RPS18 SIX2 SMU1 SRSF3 UBA3 VAV2
Column: pnas.2322203121.sd15.xlsx-Sheet1-Unnamed_548

Genes (16): ACBD4 DEPDC1B DMRT2 GTF2F1 ITFG1 KANK1 MSTN PCSK6 PSMD4 RBM22 RNF128 SGPP2 SIX3 SMARCA4 TUBA1B VAV3
Column: pnas.2322203121.sd15.xlsx-Sheet1-Unnamed_549

Genes (16): LBX1 MRPL12 NGF OSR1 PLAT PSMA3 QSOX1 RER1 RPL9 RRS1 SCML2 SDHD SIX6 VCL YJU2 YRDC
Column: pnas.2322203121.sd15.xlsx-Sheet1-Unnamed_550

Genes (17): ACADL ARL9 CCDC12 CEPT1 COX7A2L GHRL LONRF3 NODAL PLAU POLE3 POLR3E REXO2 RPL39 SLC10A4 SULF1 TBR1 VKORC1
Column: pnas.2322203121.sd15.xlsx-Sheet1-Unnamed_551

Genes (16): ANAPC10 CHKA DNAJC9 GADD45GIP1 MALSU1 NRG2 OTOP1 PBK PLG PRXL2A RIN3 SIX2 SLC1A2 SMYD2 VPS35 VPS45
Column: pnas.2322203121.sd15.xlsx-Sheet1-Unnamed_552

Genes (14): ATOSA BCAP31 CASP6 KLHL18 NRG3 PIAS3 PLOD1 RAI2 RPL35 RPLP2 SLC1A4 SUMO3 TAF12 VWF
Column: pnas.2322203121.sd15.xlsx-Sheet1-Unnamed_553

Genes (15): CHODL FBXW11 MEPCE MRPS23 NIP7 NRG4 PLOD2 POLR1D PRMT5 SCD5 SLC24A4 TBL3 WAS ZFAND6 ZMYND11
Column: pnas.2322203121.sd15.xlsx-Sheet1-Unnamed_554

Genes (18): ALDH1L1 BAX CLIC1 EHBP1 LYPLA1 NDUFA8 NME1 NRTN PBX4 PLOD3 PSMC2 RAD18 RCOR3 SLC26A4 SLC32A1 TESK2 WLS WNT1
Column: pnas.2322203121.sd15.xlsx-Sheet1-Unnamed_555

Genes (16): ACTL7A ATP5F1E CBLN4 DARS1 GPR83 GREB1L MORF4L2 NTF3 SAXO6 SIN3B SLC27A2 TIMM23 TRIM47 TWF1 WNT10B ZNF701
Column: pnas.2322203121.sd15.xlsx-Sheet1-Unnamed_556

Genes (18): AGPAT3 DDX18 DDX21 GADD45G H2AJ IFI30 LAYN MAP1LC3A NEDD4L NTF4 PRSS12 RARG S100A16 SEMA6D SF3B4 SLC30A2 UCK2 WNT3A
Column: pnas.2322203121.sd15.xlsx-Sheet1-Unnamed_557

Genes (18): ADAM10 ELOC GSC LSM5 NT5C3A OSM PRDX1 PRR11 PRSS2 RAB40B SASH1 SLC30A3 SPATA7 TIMM17A TUBA4B TULP4 VMP1 WNT5A
Column: pnas.2322203121.sd15.xlsx-Sheet1-Unnamed_558

Genes (16): DNAJC16 FOXJ2 HADHA HAX1 HSP90AB1 LRFN5 PDGFA PDXP PFDN1 PIGZ PSMA2 RPLP0 SLC27A2 SLC30A4 SNX3 WNT5B
Column: pnas.2322203121.sd15.xlsx-Sheet1-Unnamed_559

Genes (14): ARPP19 COG5 HSPA5 KDM3A OBSL1 PDGFB PDHB RBMS2 SLC32A1 TIMM23 VAX1 WNT10A WNT7A ZRANB2
Column: pnas.2322203121.sd15.xlsx-Sheet1-Unnamed_560

Genes (17): ATOH8 EAPP ESX1 FAM81A MRPS12 PDGFC PSMA3 PSMB1 RAB31 RPL29 SERPINA10 SLC35F3 SLC44A2 SMG5 SNRPC TIMM44 YWHAZ
Column: pnas.2322203121.sd15.xlsx-Sheet1-Unnamed_561

Genes (18): ASPHD2 CAB39L CISD1 CMTM2 ECPAS H3-3A KLC1 MYBBP1A NDUFV1 PDGFD PHB2 RIPK3 RNLS SERPINA11 SFPQ SLC6A1 ZFPM1 ZNF436
Column: pnas.2322203121.sd15.xlsx-Sheet1-Unnamed_562

Genes (16): CIB1 DHRS4 FAM32A FAR1 FRAT2 GCLM MYNN PF4 RAPGEF4 SERPINA12 SETD7 SLC35F3 SLC6A3 SQOR ZFPM2 ZNFX1
Column: pnas.2322203121.sd15.xlsx-Sheet1-Unnamed_563

Genes (16): AP2S1 CLUH COLEC12 COTL1 DDX17 FAM216A MRPL51 MRPS17 PGF PHYHIPL RBSN SLC39A10 SLC6A5 STMN2 TOMM40 ZC4H2
Column: pnas.2322203121.sd15.xlsx-Sheet1-Unnamed_564

Genes (14): ADAMTS5 CAGE1 COMMD3 COX5B DENND11 EPRS1 FCF1 KAZALD1 LAMTOR5 MRPL40 PIK3IP1 SERPINA5 SLC9A2 UBQLN4
Column: pnas.2322203121.sd15.xlsx-Sheet1-Unnamed_565

Genes (16): ARL6IP5 ATOX1 BDH2 DNAJC8 EPHX1 FKBPL PRL PTPRT RRP9 SELENON SERPINA6 SLC44A1 SLC9A3 SLCO5A1 TMED5 TMEM258
Column: pnas.2322203121.sd15.xlsx-Sheet1-Unnamed_566

Genes (15): ADGRG6 ASF1B CCT7 DNAJC4 GPR101 HIGD1A IL1RAPL1 MRPS16 MTHFD1 PSPN SERPINA7 SF3B1 SLCO2A1 SPIRE1 YIPF1
Column: pnas.2322203121.sd15.xlsx-Sheet1-Unnamed_567

Genes (15): CFAP210 CIP2A CYC1 ERLIN1 EXOSC5 EXOSC8 ICMT NTAN1 PTN RASSF5 RPL9 SERPINA9 SLCO5A1 SOX21 TM9SF2
Column: pnas.2322203121.sd15.xlsx-Sheet1-Unnamed_568

Genes (15): CBX5 CELF3 GCSH KIAA1586 MRPL54 PRAF2 RALY RAN RPS15 RPTN SLIT1 SMARCAD1 SOX7 SPAG5 TXN
Column: pnas.2322203121.sd15.xlsx-Sheet1-Unnamed_569

Genes (17): CHCHD7 DLD ESPN FZD10 ISCU LRATD1 MRPS28 NUDC OLFML3 ORMDL2 POLR3G S100A1 SERPINB10 SHTN1 SLIT2 SNAPIN TSGA10IP
Column: pnas.2322203121.sd15.xlsx-Sheet1-Unnamed_570

Genes (17): DRG2 ESYT3 GDF7 IVNS1ABP LEPROTL1 MGLL MRPL41 MYL12A NCOA5 PTRH2 RPGRIP1 RPL28 S100A10 SERPINB11 SLITRK1 TALDO1 XAB2
Column: pnas.2322203121.sd15.xlsx-Sheet1-Unnamed_571

Genes (16): ANKRD27 COX5A DNAJC19 HEY2 HOOK2 MRPS34 NID2 PSMG2 RAD51AP1 RPL38 SERPINB12 SLITRK3 TAFA4 UBL5 WIPI1 ZBED5
Column: pnas.2322203121.sd15.xlsx-Sheet1-Unnamed_572

Genes (16): CAPRIN1 CREBZF EMC8 IARS1 ITGA11 KCTD2 KIF15 NPRL2 PIGZ RAB6C RPS25 RSPH9 S100A13 SERPINB13 STX12 TIMM50
Column: pnas.2322203121.sd15.xlsx-Sheet1-Unnamed_573

Genes (17): ANKRD42 AVEN BATF3 CDC20 EIF4A1 FARSB IKZF3 ILF2 NKX2-3 PEBP1 PMVK R3HDM1 RPL37A S100A14 SERPINB2 SINHCAF ZIC4
Column: pnas.2322203121.sd15.xlsx-Sheet1-Unnamed_574

Genes (16): ADSL AFAP1 CIB1 CLEC14A DDX4 HSPA4L MICOS10 PKM QRFPR RAB25 RRAGA S100A16 SMAP1 SORCS1 TIMM13 ZNF281
Column: pnas.2322203121.sd15.xlsx-Sheet1-Unnamed_575

Genes (14): ANKRD20A1 CCDC90B CCT8 CDC50B CHCHD3 MRPL47 NMT1 PEX14 PPM1E RBFOX2 RPL37 S100A3 SIVA1 SORCS3
Column: pnas.2322203121.sd15.xlsx-Sheet1-Unnamed_576

Genes (16): AP4B1 BOLA1 CDC42EP4 FRMPD1 MRPS22 NAGS NSUN3 POLB PPAN PRDX3 S100A4 SEM1 SERPINB5 SOX14 TPRN ZMYND15
Column: pnas.2322203121.sd15.xlsx-Sheet1-Unnamed_577

Paper: PMC11252802 (part 14 of 16)
